Paper: PMC4896306
Source: Rummagene, which extracts columns of genes from supplementary tables. Genes are given as human symbols even where the study used another organism, and not in the table's order.

Column: v1.xml-TABLE_I-Gene
Genes (11): FUZ, KCNE2, CCDC154, IFRD2, SIGLEC11, LTF, INTU, MYH14, LAMB2, MYH6, DIP2A
